Gene lists read by software from the paper's tables and supplementary files (Rummagene). Names were converted to human gene symbols, whatever the organism studied; row order is not kept.

Genes (7): ABITRAM, CHMP1B, GAA, HNRNPH2, PELI1, RCHY1, VANGL2
Column: nihpp-2024.06.05.24308502v1.nxml-Table_3-Metabolite

Genes (1057): ABCA13, ABCC4, ABCF2, ABHD16B, ABITRAM, ABRACL, ACAD11, ACADM, ACADVL, ACER3, ACSS1, ADAT1, ADAT2, ADCK2, ADCY9, ADHFE1, ADORA3, ADPRM, ADTRP, AEBP1, AFMID, AGAP1, AGAP3, AGMAT, AGO4, AGT, AHCTF1, AK9, ALCAM, ALDH7A1, ALKBH2, ALKBH7, ALKBH8, AMDHD1, AMFR, ANAPC11, ANAPC2, ANGPT1, ANKHD1, ANKRA2, ANKRD27, ANKRD37, AP3M1, AP4B1, APEX1, APH1A, API5, APP, ARHGAP24, ARHGEF18, ARL17A, ARL17B, ARL2BP, ARRDC3, ASPHD2, ATG101, ATG12, ATP10D, ATP5F1E, ATP6V1A, ATP6V1G2, ATP8B3, ATXN10, AURKAIP1, AXIN2, B3GNT2, BAK1, BARD1, BBS2, BCAT1, BCL11A, BCL11B, BCL7B, BEND5, BEX5, BHLHE40, BID, BIK, BIRC5, BLK, BLM, BLOC1S4, BLOC1S6, BMF, BMP2K, BOLA2, BPHL, BRI3BP, BST2, BTBD7, BTK, BTLA, BUB1, BYSL, BZW2, C1QL1, C1orf50, C5orf22, C9orf72, CAB39, CACNA1A, CACNA2D3, CALM1, CALN1, CAMK1G, CAMK2D, CAMK2G, CANX, CAPRIN1, CASP2, CASP9, CATSPER1, CAV1, CBX8, CCDC112, CCDC126, CCDC137, CCDC158, CCDC50, CCDC71, CCDC88A, CCNB1, CCNB1IP1, CCNB2, CCNC, CCNF, CCR4, CCR9, CCT7, CCT8, CD151, CD19, CD1C, CD200R1, CD22, CD27, CD38, CD3D, CD4, CD55, CD7, CD72, CD79B, CD86, CDC14B, CDC42EP3, CDC50B, CDCA3, CDCA7, CDKN2B, CDKN2D, CDPF1, CDV3, CEBPD, CENPM, CENPW, CEP85, CEP85L, CFAP206, CFAP263, CFAP68, CHD6, CHI3L2, CHLSN, CHMP1B, CHMP4A, CHMP7, CHN2, CHP2, CHRNA2, CHTF8, CIITA, CIRBP, CISD1, CKS1B, CLDN23, CLHC1, CLIC4, CLN8, CLPTM1L, CMC2, CMTM1, CNEP1R1, CNKSR1, CNNM3, CNOT1, CNOT11, CNTLN, CNTNAP4, CNTRL, COG6, COL17A1, COL6A5, COLEC11, COLEC12, COMMD1, COPS3, COX6B2, CPQ, CR2, CREBZF, CRELD2, CRIM1, CRIP1, CRTC3, CRY1, CRY2, CSAD, CSGALNACT1, CSNK1E, CSTA, CTAGE4, CTBS, CTNNA1, CTPS1, CTR9, CTSH, CTSS, CUL4A, CXCL1, CXCR4, CXXC5, CXorf38, CXorf65, CYBRD1, CYCS, CYP26B1, CYP27B1, CYSLTR1, CYTIP, DACT1, DCLRE1C, DDIT4, DDR1, DDX46, DDX59, DEAF1, DENND10, DENND1B, DENND5B, DHCR7, DHFR2, DHRS7, DHRS9, DHX15, DMRTB1, DMXL2, DNAI3, DNAJA3, DNAJB6, DNAJC11, DNAJC30, DNASE1L3, DNHD1, DNMT1, DOCK10, DOK4, DORIP1, DPEP3, DPH5, DPM3, DPYSL4, DRAP1, DRC2, DRC3, DSTYK, DTNB, DUSP28, DUSP5, DYNLL1, E2F3, E2F5, EBPL, ECHDC3, ECSCR, EEF1AKMT3, EEF2, EEPD1, EGLN1, EID2, EIF2A, EIF2B1, EIF3F, EIF3H, EIF3L, EIF4B, EIF4ENIF1, ELF2, EML4, ENPP3, ENTPD1, EPHA8, EPS15, EPS15L1, ERGIC3, ERLIN1, ERRFI1, ERV3-1, ETV2, EVA1C, EXOC1, EXOSC7, F2R, FAAH, FAHD2B, FAM107B, FAM174A, FAM216A, FAM217A, FAM76B, FANCD2, FARS2, FBXO3, FBXO34, FBXO5, FCHSD2, FGF9, FICD, FKBP2, FKBP5, FNBP4, FNDC3B, FNIP1, FOXO1, FPR3, FRAT1, FRMD4A, FRMD8, FTSJ1, FYTTD1, G2E3, GALNT12, GART, GAS2L1, GASK1B, GATA2, GATM, GBP4, GCA, GCHFR, GCLM, GCSAML, GGNBP2, GGT7, GGTLC1, GHRL, GINM1, GIPC2, GLIPR1, GLO1, GLOD4, GLOD5, GLS, GLT1D1, GLUL, GMCL1, GMEB1, GNAI3, GNB5, GNG3, GNPTAB, GOLGA8A, GOLIM4, GOT1, GPER1, GPHN, GPR162, GPR18, GPR27, GPSM2, GPX7, GRIN2D, GRPEL1, GSK3B, GTF2IRD1, GTSE1, H2AC6, H2BC5, H3-4, H4C12, H4C3, HCAR3, HDAC1, HDHD5, HEATR3, HECTD2, HERC3, HERPUD1, HIBCH, HINT2, HJURP, HKDC1, HM13, HMMR, HNRNPH2, HNRNPK, HNRNPL, HNRNPM, HOOK3, HOXB6, HOXD12, HOXD3, HSPA1B, HTR2A, IARS2, IDH1, IDH3A, IFI27, IFI27L1, IFIT5, IFNA10, IFNAR2, IFNGR1, IFNGR2, IFNLR1, IFT27, IFTAP, IGF2BP3, IGFBP3, IGFBP5, IK, IKBKE, IL13RA1, IL18R1, IL1RAP, IL1RAPL2, IL23A, IL36G, IL3RA, ILF2, IMMT, ING3, INO80D, IPO9, IRAK1, IRAK4, IRF4, IRF8, IRS2, ISG20, ISL2, ITGAM, ITGB1, ITM2C, JADE3, JAG1, KALRN, KAT2A, KBTBD11, KCNA3, KCNH1, KCNK6, KCNS1, KDELR2, KDM3B, KDM6A, KIAA0753, KIF1C, KIF22, KIF5C, KIT, KLHDC8B, KLHL20, KLKB1, KRTCAP2, LAGE3, LAMTOR2, LARS1, LAT, LBH, LCMT2, LDHA, LDLRAD1, LDLRAD4, LEAP2, LILRB2, LIME1, LIMS2, LIN7B, LNPK, LPIN1, LRIG1, LRRC8D, LRRIQ4, LRRK2, LTC4S, LVRN, LYPLA1, LYZ, MACROH2A2, MAFB, MAGEA10, MAN1B1, MAN2A2, MAN2C1, MANBA, MANSC1, MAP2K1, MAP2K4, MAP7, MAPK10, MAPK15, MARCKS, MATR3, MB21D2, MBTPS1, MCCC1, MCM8, MED1, MEF2A, MEF2C, MEGF6, MELK, MERTK, METTL3, MFN2, MGAM, MGME1, MGST2, MID2, MIF, MIS18A, MKKS, MMP11, MMP8, MNX1, MPO, MPPE1, MPZL1, MRPL17, MRPL21, MRPL39, MRPL41, MRPL51, MRPL54, MRPS10, MRPS12, MRPS17, MRPS24, MRPS26, MRPS6, MS4A2, MS4A7, MT1A, MTA1, MTA3, MTCL2, MTHFD1L, MTHFD2, MUC1, MXD1, MYDGF, MYL6B, NAA15, NACA, NAGPA, NAPSA, NBPF20, NCAPD3, NCAPG, NCKAP5, NCOA1, NCOA2, NDRG3, NDUFAF4, NDUFB10, NDUFB8, NDUFS5, NECAB2, NEK8, NELL2, NEUROG3, NFATC2, NFKBIA, NHS, NIPAL3, NKTR, NLRP7, NME1, NMNAT3, NOSIP, NPHP1, NR0B1, NR2C2, NR2F6, NR3C1, NRBF2, NRBP2, NRSN2, NSDHL, NSMAF, NSRP1, NSUN7, NT5C, NTHL1, NUP153, NUP98, NUSAP1, OCIAD2, OGFRL1, OR10AD1, OR10K2, OR1F1, OR3A1, OR4N2, OR51M1, OR5T1, OR7C2, OR7G3, OSBPL10, OTULINL, OXLD1, P2RX6, P2RY11, PABIR1, PABPC4, PAG1, PAGE2B, PALLD, PARL, PARP1, PARP12, PARP14, PBDC1, PCBD2, PCMTD2, PDZD9, PEBP1, PELI1, PELI2, PEPD, PEX26, PEX5, PFKFB2, PGAP6, PGGT1B, PGP, PGRMC1, PHB2, PHF12, PHF6, PHPT1, PID1, PIGP, PIK3C2A, PIK3R4, PIKFYVE, PIP4P2, PLAC8, PLAGL1, PLAUR, PLCB1, PLEKHA3, PLEKHA4, PLEKHB2, PLEKHF2, PLPBP, PLPPR3, PLXDC2, PLXNC1, PMEPA1, PMS2, PNN, POLH, POLR1B, POLR2D, POLR3K, POMP, POTED, POU2AF1, PPP1R14A, PPP1R16B, PPP1R2, PPP1R3C, PPP1R3D, PPP1R8, PPP3R1, PRAMEF20, PRDM1, PRDM4, PRDM8, PRDX1, PRDX3, PRIM1, PRKAG2, PRKAR1A, PRKCH, PRNP, PROM1, PROSER1, PRR11, PRRT1, PSMA5, PSMB1, PSMB4, PSMC3, PSMC5, PSME2, PSRC1, PSTK, PTCD3, PTEN, PTGER2, PTGER4, PTGS2, PTPN12, PTPN13, PTPRCAP, PTPRG, PTTG1, PTX4, PUDP, PUS1, PUS7L, PXYLP1, QRFP, RAB30, RAB31, RAB3B, RAB4A, RAB5A, RAB6C, RALGPS1, RALGPS2, RANBP1, RAP1A, RAP1GDS1, RARRES1, RARS2, RB1CC1, RBM12B, RBM26, RBM41, RCHY1, RCN2, RDH10, REEP5, RELL2, RELT, REP15, REV3L, RFC4, RFFL, RGPD8, RGS11, RGS17, RHBDL1, RHCE, RHOQ, RHOT1, RHOT2, RHOU, RHOV, RHOXF1, RINL, RINT1, RIPOR3, RMI2, RNF144B, RNF145, RNF149, RNF17, RNF19A, RNF38, RNF44, RNH1, RNPS1, RP2, RPA2, RPAIN, RPGRIP1, RPGRIP1L, RPL12, RPL22, RPL37A, RPN1, RPRD1B, RPRM, RPS19BP1, RPS3, RPS9, RPUSD3, RRAGD, RRP1, RSU1, RTP3, RYK, S100A16, S1PR3, SAMD9L, SART1, SATB1, SCAF8, SCARB1, SDCBP, SEC14L2, SEC61A1, SEC61B, SEL1L, SERF1B, SERPINB5, SESN1, SET, SETD7, SETD9, SETMAR, SFR1, SFXN1, SGK1, SGK3, SGSH, SH2D3A, SH3BGRL, SH3RF1, SHMT2, SHPRH, SIRPA, SIVA1, SLC14A1, SLC15A4, SLC16A6, SLC25A13, SLC25A29, SLC27A1, SLC29A2, SLC2A8, SLC30A4, SLC36A1, SLC38A11, SLC39A11, SLC39A6, SLC3A2, SLC46A2, SLC49A4, SLC66A3, SLC7A5, SLCO4C1, SLCO6A1, SLITRK4, SMIM11, SMS, SMU1, SMUG1, SMYD4, SNAI3, SNRNP25, SNU13, SNX30, SOCS4, SOD1, SORBS1, SOS2, SOWAHC, SOX9, SPA17, SPACA4, SPAG7, SPCS1, SPN, SPNS3, SPP1, SPRTN, SRRM1, SRSF8, SSBP1, STARD6, STARD7, STAT3, STK26, STRAP, STX16, STXBP3, STXBP5, SUGP2, SUMF1, SUN1, SUN2, SUSD6, SWAP70, SYBU, SYCP2, SYN1, SYNGR1, SYNJ2, SYNJ2BP, SYT11, SYVN1, TADA2B, TAF4, TAMALIN, TARS1, TAS2R10, TASOR, TASP1, TBC1D23, TBC1D7, TBCA, TBCEL, TBX21, TCEA3, TCEAL3, TCEAL8, TCF3, TCP11L1, TCP11L2, TECPR2, TEFM, TESMIN, TEX35, TGFBR2, TGS1, THAP11, THBD, THOC1, THOC7, TIA1, TIMELESS, TJP3, TLE1, TLR2, TLR6, TMC7, TMEM106B, TMEM107, TMEM156, TMEM205, TMEM209, TMEM256, TMEM42, TMEM80, TMLHE, TMSB10, TMTC2, TNFSF8, TOMM22, TOP1MT, TOP2A, TOR1AIP1, TOX2, TP53BP2, TP53RK, TPST1, TRABD2A, TRAPPC11, TRAPPC2L, TRIM23, TRIM32, TRIM38, TRIO, TRIQK, TRMU, TRPM2, TSEN2, TSHZ2, TSLIG1, TSNAX, TSPAN3, TSPAN7, TSPO2, TSPYL1, TSTD2, TTC3, TTC5, TTC9, TTI1, TTL, TUT7, TWSG1, TXNDC11, TXNDC12, TXNDC15, TXNRD1, TYMS, TYW3, UBA3, UBE2G2, UBE2H, UBE2T, UBE2W, UBE3C, UBR3, UBXN2A, UGT1A3, UGT3A2, UPB1, UQCC6, UQCRC1, URB1, USF1, USHBP1, USP10, USP14, USP17L2, USP32, USP34, UTP25, UTP4, UXT, VAMP1, VAMP5, VAMP8, VANGL2, VDAC1, VIP, VIRMA, VMA22, VNN1, VPREB1, VPS16, VPS41, VTA1, WDCP, WDR18, WDR36, WDR37, WDR4, WDR47, WDR59, XAF1, XCR1, XKR3, YARS2, YKT6, ZBED4, ZBTB32, ZC3H14, ZC3HC1, ZCCHC14, ZFAND5, ZFHX3, ZFX, ZFYVE16, ZMAT1, ZMIZ1, ZNF101, ZNF106, ZNF124, ZNF185, ZNF217, ZNF221, ZNF275, ZNF320, ZNF33A, ZNF395, ZNF398, ZNF428, ZNF432, ZNF532, ZNF615, ZNF629, ZNF746, ZNF763, ZNF784, ZNF830, ZNF862, ZRANB2, ZSWIM5
Column: media-2.xlsx-SupplementaryTable3-Unnamed_1

Genes (27): ATP10A, ATP10B, ATP11C, ATP8B4, B3GNT5, CD1B, CEPT1, CKM, EGLN2, GLRA2, LIPG, LPCAT2, MOGAT2, MOGAT3, P4HB, PIGS, PLA2G2C, PLA2G4C, PLA2G4D, PLA2G4E, PLA2G6, PLD1, PLD4, PLSCR1, PLSCR4, SHMT1, SMPD3
Column: media-2.xlsx-SupplementaryTable4-Unnamed_1

Paper: PMC11178010
